Paper: PMC11368688 (part 16 of 34)
Source: Rummagene, which extracts columns of genes from supplementary tables. Genes are given as human symbols even where the study used another organism, and not in the table's order.

Column: mmc3.xlsx-RPE_biological_process-Unnamed_1275
Genes (19): CDC50A CERS1 CPT1A CYP1B1 DDAH1 ERMN GOLGA2 HIP1 NAXE NDUFS6 PAFAH1B1 PPA2 PPIH PRKCD PTK7 RNASE1 SF3A3 USP14 VPS4A

Column: mmc3.xlsx-RPE_biological_process-Unnamed_1276
Genes (18): ADAR DCLK1 DEK EIF2B1 KHSRP LNPEP LSAMP MACROH2A2 NME1 NUDT16L1 PALS1 PCYOX1L PLAA PPP1R9B PPP3CB PRELP TCIRG1 THY1

Column: mmc3.xlsx-RPE_biological_process-Unnamed_1277
Genes (19): AARS1 CAMK2A CLTC CSNK1G2 GGCT GLRX3 GNAZ NUP155 PLAA PSPC1 PTK2B RAMAC SLC4A2 SRI STXBP1 TRA2B TTC7A UCHL1 ZFYVE16

Column: mmc3.xlsx-RPE_biological_process-Unnamed_1278
Genes (19): ABCA2 AKAP8L APP CST3 EGFR EHD1 EIF4H GATAD2B MBP NIBAN2 NXN PDHB PI4KA RBP1 TGFB1I1 VAC14 VAPB ZMYM2 ZMYND8

Column: mmc3.xlsx-RPE_biological_process-Unnamed_1279
Genes (19): CAMK2A CLTC CTNNB1 DBNL FLNB HDAC1 HNRNPH3 KRAS MAN2B2 MAPRE3 NONO PDGFRB POLR2A PPME1 PTK2B RTN4 S100A6 SIN3A U2AF2

Column: mmc3.xlsx-RPE_biological_process-Unnamed_1280
Genes (18): ALDOA CCAR1 CST3 ERLIN2 H1-0 HACD3 HSD17B4 LCMT1 LONP2 NFIX PPP2R5D PSMF1 RAB33A RCC1L REEP6 RPL13 S100A10 SRC

Column: mmc3.xlsx-RPE_biological_process-Unnamed_1281
Genes (19): AKR1B1 ALKBH5 ALYREF BUB3 GLUL GSTP1 IGFBP5 LOXL1 LSS MTDH MVP NDUFB9 NSFL1C PEF1 PHC2 PIK3C2A PTMA SH3GLB1 SRRT

Column: mmc3.xlsx-RPE_biological_process-Unnamed_1282
Genes (19): CDC42EP4 CPSF7 DAAM2 DDX41 EEF2 ERO1A FAF2 GGCX GLUD1 HTRA1 MBP MSI1 NCAM1 NUP205 PLP1 PTK7 RABGGTA REEP3 SFRP5

Column: mmc3.xlsx-RPE_biological_process-Unnamed_1283
Genes (18): ADK FBN2 HSD17B12 HYOU1 KHSRP MMP14 NAT10 NDUFA8 PARK7 PFKM PPP1R7 PRPF6 RBM25 SEH1L SGCD SNX12 SV2A YWHAZ

Column: mmc3.xlsx-RPE_biological_process-Unnamed_1284
Genes (19): ALDH3A2 ALKBH5 DDT DDX39B DDX3X GPD2 LAMC1 NUDT4 PALLD PEX11B POLR2A POR PTGES3 RCC1 SCAF4 SCPEP1 SPR SSRP1 TIMP3

Column: mmc3.xlsx-RPE_biological_process-Unnamed_1285
Genes (18): AASDHPPT ABHD14B CAB39 CAMK2A CPSF6 CRIP2 ELOB FKBP1A GMPPB NR2C2 PHGDH PLP1 RAB14 RABGGTA RPL21 RPS8 UBA1 ZDHHC5

Column: mmc3.xlsx-RPE_biological_process-Unnamed_1286
Genes (18): ANXA2 CST3 DES DKC1 HNRNPDL IGF2BP3 KDM1A KPNB1 MLYCD MTA2 PRODH RAI14 SEH1L TMEM106B TMPO TUBB WDR77 ZMYND8

Column: mmc3.xlsx-RPE_biological_process-Unnamed_1287
Genes (19): ACO1 ATP5PB ATP6V1G1 CAV1 DDX3X FADS3 FASTKD4 GPX4 ILK MFN2 PPME1 PTGES3 SCRN2 SLC27A6 SMARCC2 SNU13 SPON2 TFAM WDR1

Column: mmc3.xlsx-RPE_biological_process-Unnamed_1288
Genes (19): ALYREF AMFR AP2B1 CRKL DPYSL2 EI24 FKBP1A GSTP1 PAFAH1B1 RAB2A RHOF ROMO1 RPL30 SLK SRR SRSF1 TRIOBP TTR ZCCHC3

Column: mmc3.xlsx-RPE_biological_process-Unnamed_1289
Genes (19): AK5 CAMK2D CD151 CTBP1 DLAT FLNA GFRA2 HCFC1 IGF1R IRF2BPL KDM1A LCMT1 LRPAP1 NFS1 NR2C2 PRDX1 SERPINB6 TFIP11 TMOD1

Column: mmc3.xlsx-RPE_biological_process-Unnamed_1290
Genes (19): ACSL4 ACTR1A ALKBH5 DAB2IP DDX41 DLG3 HNRNPDL JAM2 MAP2K2 MFGE8 NDUFC2 P4HA2 PIP PLCD1 PTK2B SART1 SRCIN1 THRAP3 TP53I3

Column: mmc3.xlsx-RPE_biological_process-Unnamed_1291
Genes (19): ACAD8 CERS1 COX7A2 ELAVL1 HDAC2 HMGCL HNRNPA2B1 IQGAP1 MACROH2A1 MAPK3 NCAM2 PDXK PFN2 PPL PSMC5 RBM12B SPON2 SULF1 TM9SF4

Column: mmc3.xlsx-RPE_biological_process-Unnamed_1292
Genes (18): ABCA7 CAPN1 COL11A1 EPHB2 FN1 KHSRP MAOA MARK2 NPC1 NUP93 PLRG1 QDPR SDCBP SEH1L SORBS3 SUN1 VMA12 ZCCHC3

Column: mmc3.xlsx-RPE_biological_process-Unnamed_1293
Genes (18): ARHGDIA AZGP1 CAMK2A CCAR2 CNN3 DDX18 DDX3X FBN2 GPAA1 GYG1 NCOR2 NUCB1 RING1 SEMA3B SLC25A4 TAGLN TARDBP THBS1

Column: mmc3.xlsx-RPE_biological_process-Unnamed_1294
Genes (18): ABCD3 ADAM10 AP2M1 CRIP2 CST3 DDX23 EIF4A3 FARSB HSD17B14 HSPG2 LTBP1 OSTF1 RDH10 SERPINB6 SIRPA SPTBN2 TRIOBP WARS1

Column: mmc3.xlsx-RPE_biological_process-Unnamed_1295
Genes (18): AGK ASH2L BAX CBX8 CDKN2AIP CERS1 CFL1 FKBP1A GSTP1 HSPB8 KRT2 PREB PRPF40A TAP2 TFG TFIP11 TMED5 TYR

Column: mmc3.xlsx-RPE_biological_process-Unnamed_1296
Genes (16): AKAP12 BRD4 CAT CRYAB GTF3C1 KDM1A LRPPRC NCBP1 PFKL PPM1B PTPN11 RAVER1 RPL4 SMARCA1 SSB WDR1

Column: mmc3.xlsx-RPE_biological_process-Unnamed_1297
Genes (17): AGL ALKBH5 ARL3 DHCR24 GSTM2 HACL2 HNRNPH1 KIF2A MRTO4 NIPBL PTN RBM14 RPL30 RPL31 SAE1 SERPINH1 UBAC2

Column: mmc3.xlsx-RPE_biological_process-Unnamed_1298
Genes (17): ABCC1 BCAM CLTA CSPG4 DCPS GPD1L HSP90AB1 LIPG MPP2 NCOR2 NCSTN PADI2 PAFAH1B2 PTBP1 RBM4 TAPT1 TUBB4B

Column: mmc3.xlsx-RPE_biological_process-Unnamed_1299
Genes (17): ACAD9 CELF1 HAAO HNRNPA1 IGF2R MDK MFAP2 PCYOX1 PEBP1 PLOD2 PMPCA PSMB6 SEH1L SIAE SNRPA TFIP11 UBR5

Column: mmc3.xlsx-RPE_biological_process-Unnamed_1300
Genes (17): AKAP12 CAPN2 CAVIN1 CDK5RAP3 CREB1 CROCC CYRIB DDX3X EPS15 LMNB1 MARK2 NUBP1 PALM PRDM16 RAB38 SPCS2 USP39

Column: mmc3.xlsx-RPE_biological_process-Unnamed_1301
Genes (17): CELSR2 CHERP COL4A1 COL5A1 DCTD ELAVL1 HDAC2 HNRNPD HNRNPU LTBP1 NUP133 NUP35 PRDX6 PTGIS SIRPA SNRNP40 TARS1

Column: mmc3.xlsx-RPE_biological_process-Unnamed_1302
Genes (17): AAMDC AARS2 ARFGEF2 CLYBL FKBP1A FNDC3A IWS1 LAMB2 MDK MYO7A NDUFS3 PRKDC RANBP2 SF3B4 SFPQ SPINT1 UBE2K

Column: mmc3.xlsx-RPE_biological_process-Unnamed_1303
Genes (17): ANXA1 CAND1 CAPN1 COLEC12 GFPT1 GNPDA2 GTF3C3 MARK2 NCCRP1 PFAS PSMA6 RBM17 S100A11 SMPD4 SSR1 SURF4 TRAPPC8

Column: mmc3.xlsx-RPE_biological_process-Unnamed_1304
Genes (17): CFL1 DAG1 FHL2 GPC1 GTF3C4 JAM2 KHDRBS1 LPCAT1 LTBP1 MAN2A1 POGLUT1 PYCR2 RAD23B RAP2A RHOB SCRN1 SF1

Column: mmc3.xlsx-RPE_biological_process-Unnamed_1305
Genes (17): ATP6V1C2 CKAP5 DDAH1 EXOSC2 FLRT3 HNRNPLL PDS5B PLD1 PLXNB3 RBM4 RNPEP SSB THOC2 TMCC2 UBAC2 VPS13C YWHAE

Column: mmc3.xlsx-RPE_biological_process-Unnamed_1306
Genes (17): C3 CUL3 EFTUD2 EIF4G2 FERMT2 FHL2 GBA2 GMFB IGFBP7 IPO5 ITGA6 RALB SET SUDS3 SUN1 THY1 TSFM

Column: mmc3.xlsx-RPE_biological_process-Unnamed_1307
Genes (17): AGPAT4 CSTA DSG2 GNAI1 LNPK NCOR2 PAFAH1B3 RPL31 SPTAN1 STRAP STT3B TPD52L1 TPM2 TPRN UCHL1 VASP ZC3HC1

Column: mmc3.xlsx-RPE_biological_process-Unnamed_1308
Genes (17): ABI2 APP ATP6AP2 CREB1 CTSV DCAF1 DPYSL3 EFR3B PAFAH1B2 PAK2 RAB5A RBBP5 RBM4 SYMPK THOC1 WTAP YWHAB

Column: mmc3.xlsx-RPE_biological_process-Unnamed_1309
Genes (17): ADH5 AGA AKAP12 ALDH5A1 ANXA7 CA2 CASP14 CORO2A DSTN EPS8L2 ITGA6 LAMB2 LIG3 LIMS1 RABL3 USP14 WDR5

Column: mmc3.xlsx-RPE_biological_process-Unnamed_1310
Genes (17): AARS1 ATAD3A ATP6V1A BDH2 CDK5RAP3 CREB1 EDC4 IDH1 KIF2A LSM14A MAN2B2 NCLN NDUFS5 PPT1 PSMD3 PSPC1 TOLLIP

Column: mmc3.xlsx-RPE_biological_process-Unnamed_1311
Genes (16): ABCA2 AP2A1 APEH CAD CHERP CISD2 CNTN1 CRAT ELAVL1 LONP2 MAN2B1 PCNA RALY RBM17 SF3A3 VAC14

Column: mmc3.xlsx-RPE_biological_process-Unnamed_1312
Genes (17): ADD1 AGRN AKR1B1 CAND1 CCNA2 CLU CTNNB1 LIN7A MACROH2A2 MAD2L1 MFRP NAE1 PDGFRB SLC25A12 SMARCA4 TAPT1 UBA2

Column: mmc3.xlsx-RPE_biological_process-Unnamed_1313
Genes (17): ABCE1 ARID1B ARL2 ATP2B1 CPM DAG1 HACD3 IDH1 IQGAP2 NUP205 NUP54 PRNP PRPF3 SAR1B STXBP1 TSPAN14 XRCC6

Column: mmc3.xlsx-RPE_biological_process-Unnamed_1314
Genes (17): ADK ANXA2 DNM1L DSP GGCT HNRNPLL IK MDK NIBAN2 NUP214 PLXNB3 POGLUT3 RBM25 RRAS SDHA STRAP TCERG1

Column: mmc3.xlsx-RPE_biological_process-Unnamed_1315
Genes (17): ATP2B1 C2CD5 C4A DCAF1 EGFR EXOSC4 GPX4 GTF3C2 HDAC1 KRT8 LTBP2 MARK2 MGLL NDUFB6 NPM1 PIN1 SCAF4

Column: mmc3.xlsx-RPE_biological_process-Unnamed_1316
Genes (17): ABCB6 CASP14 CCT6A CSTF3 DAGLB KRT6A LTBP1 MAGI2 PTPRF SRC STRAP SUDS3 SYNGR3 TMED2 TOP2B TWF1 ZDHHC5

Column: mmc3.xlsx-RPE_biological_process-Unnamed_1317
Genes (17): ALDH6A1 DCAF1 ELOB GDI1 GULP1 KPNB1 LIMS1 MYLK NFIC NONO NUP98 PEF1 RHOBTB3 TAP1 TRA2A TUBA4A VDAC1

Column: mmc3.xlsx-RPE_biological_process-Unnamed_1318
Genes (17): ACTL6A AMFR ATP6V1B2 COTL1 CRKL EMILIN1 FABP5 GATAD2A HNRNPA0 HNRNPC HSPB1 LSM14A MCCC1 MYO7A REEP3 SEMA4B SLC4A4

Column: mmc3.xlsx-RPE_biological_process-Unnamed_1319
Genes (17): ANXA6 CNTN1 CPT1A CTBP1 ERLIN2 MLYCD NDUFA8 NRP2 NUMB POLDIP3 PPT1 PRPF40A PTPRA RAD21 SMARCA4 UBE2N YWHAH

Column: mmc3.xlsx-RPE_biological_process-Unnamed_1320
Genes (17): ALDH1A1 COL4A2 DNM1L GLUD1 GNL3 GSPT1 HNRNPA2B1 MAN2B1 NAP1L4 PDXK PIAS1 RCC1 SCD5 SLC12A2 SRP54 SSB TCIRG1

Column: mmc3.xlsx-RPE_biological_process-Unnamed_1321
Genes (17): DPP3 EIF4H EXOSC6 FN1 GNAO1 HPRT1 HSD17B12 IK ITGA7 PSIP1 RAB14 RPL31 SMARCA4 SNAP23 TWF1 USP9X VMA12

Column: mmc3.xlsx-RPE_biological_process-Unnamed_1322
Genes (17): ACSS1 ATP1B2 AZGP1 C4A CPSF2 DES GNL3 HMGA1 HNRNPC HNRNPH3 ITGA6 LONP1 PFKP RBM42 SRSF5 SSRP1 SYT17

Column: mmc3.xlsx-RPE_biological_process-Unnamed_1323
Genes (17): AP2M1 ASRGL1 ATP6V1G1 CCAR1 CKB COL18A1 DAD1 EIF3B MTA2 NFIC NUMB PCYOX1 PTPRD RAB2A SNRNP200 STRA6 TOP2B

Column: mmc3.xlsx-RPE_biological_process-Unnamed_1324
Genes (17): ACTL6A BAX CREB1 CYC1 EI24 GLDC HNRNPF IDH3A NTM PIK3C2A PRDX1 ROMO1 SORBS2 SRSF5 UBE2Z VEZF1 ZC3H14

Column: mmc3.xlsx-RPE_biological_process-Unnamed_1325
Genes (17): ARPP19 ATP8A1 CPZ FKBP10 LAMB2 LMAN1 MAP2K2 MYL9 NFIC NFS1 POLDIP3 PPIB PRPF6 PTPRM RAVER1 TNFRSF14 UBE2L3

Column: mmc3.xlsx-RPE_biological_process-Unnamed_1326
Genes (17): ACTL6A CPNE1 DLG3 GSPT1 MAPK3 NDUFA9 NUDT21 PDCD4 PRKCSH RPL6 RPS16 SLC17A5 SLC25A12 STRA6 TOP1 WDR24 YWHAQ

Column: mmc3.xlsx-RPE_biological_process-Unnamed_1327
Genes (16): ABCA7 AGL ANKFY1 CPSF6 CRK EXOSC6 GLS GPM6A HMGCL ILF3 MTOR PDLIM7 RFC1 SCRN1 SHANK2 SNX4

Column: mmc3.xlsx-RPE_biological_process-Unnamed_1328
Genes (17): AP1M1 CCT5 CNN2 EPHB2 GCN1 GYS1 HLA-B HNRNPH1 KRT1 MAGT1 MYG1 MYH14 NCSTN SGCE TBL1XR1 TP53BP1 VEZF1

Column: mmc3.xlsx-RPE_biological_process-Unnamed_1329
Genes (17): ANK3 BEST1 CAPZA1 CNN1 DCD EMG1 FSCN1 FUBP3 HAAO HMGA1 HVCN1 IDH1 L2HGDH RING1 SEC22B SMC3 UBXN6

Column: mmc3.xlsx-RPE_biological_process-Unnamed_1330
Genes (16): ANGPTL4 BST2 CACNA2D1 CAPN2 CD9 EWSR1 GPX1 HSPG2 ILF2 LAMA2 NUP62 RPL26 SF3B2 SLC27A2 SLC2A13 SYP

Column: mmc3.xlsx-RPE_biological_process-Unnamed_1331
Genes (16): ACTA2 BRD4 COLGALT1 CTR9 DSC2 FARP1 HNRNPF IGF1R KRT18 NDUFA7 NUP35 PTBP1 RFC5 SHANK2 SHMT1 TAP2

Column: mmc3.xlsx-RPE_biological_process-Unnamed_1332
Genes (17): ACTN4 ATP2B1 CTNNBL1 ECI1 IGF2R IWS1 MAP2K4 NCBP1 NDRG1 PKP4 PPP1R12C RLBP1 STIM1 SUPT5H SUPT6H UBE2L3 VPS26B

Column: mmc3.xlsx-RPE_biological_process-Unnamed_1333
Genes (17): AFDN ATP2B3 CGNL1 GBE1 GNPDA2 LAMA5 MAVS MFGE8 MRTO4 MTHFD1L NUP62 PPP1R9A PRMT5 QKI SCRIB SLC4A4 SRRM2

Column: mmc3.xlsx-RPE_biological_process-Unnamed_1334
Genes (17): ADSS2 ANK2 DCPS DDB1 ERLIN1 GDI1 HK1 PADI2 POGLUT1 POLR2E SLC25A4 SNRNP70 TBL1XR1 UBE2M UGDH UQCRC2 XRCC5

Column: mmc3.xlsx-RPE_biological_process-Unnamed_1335
Genes (17): ACTA2 DHX30 DNAJC3 DYNLRB1 GALNT2 GPS1 IGFBP7 MFAP2 NDUFB10 PDCD6IP PKM POLR2G RAB18 SEMA4B SIAE TJP1 TRIM28

Column: mmc3.xlsx-RPE_biological_process-Unnamed_1336
Genes (17): CROCC CYP1B1 EPN1 FARSA GALNT1 GUK1 HSPB8 LTBP3 MBD3 NDUFS3 PPT1 RBM39 RER1 RFC4 RPL6 SFPQ STT3B

Column: mmc3.xlsx-RPE_biological_process-Unnamed_1337
Genes (17): ABCB7 ABI2 CAPG COL4A1 DYNLL1 FKBP7 GFPT1 GPX1 ILF3 MAN2B1 MAT2A NPC1 NPEPPS PARP1 PPM1B PPP1R9B STIM1

Column: mmc3.xlsx-RPE_biological_process-Unnamed_1338
Genes (17): ADH5 CDH3 CLYBL EHD1 EIF4A3 FUS HHATL IARS2 NIPBL PDS5A PLXNB2 POLR2E PTGFRN RAD23B SERPINA1 TALDO1 TSPAN14

Column: mmc3.xlsx-RPE_biological_process-Unnamed_1339
Genes (17): ANXA1 BDH2 CLTC CYP1B1 FN3KRP GMFB GOLGA2 GPC1 GPD1L IK INSR MAP2K4 NRF1 PITPNB PPP1R9A SNRPA1 TGFB2

Column: mmc3.xlsx-RPE_biological_process-Unnamed_1340
Genes (16): APEH CBX8 DCLK2 EIF2B1 EXOSC10 GJA1 IMPDH2 LGALS3 NUCKS1 PICALM PPP1R9B STMN1 TBL1XR1 TOP2B TPM1 TUBB4A

Column: mmc3.xlsx-RPE_biological_process-Unnamed_1341
Genes (17): AIFM2 COG6 CRMP1 DDX46 GPX1 HINT1 MAD2L1 MBD3 NCAM1 NID1 NUBP1 NUP210 PCMT1 PLXNA1 STIP1 TXNL4A XRN2

Column: mmc3.xlsx-RPE_biological_process-Unnamed_1342
Genes (17): ABCE1 AP1G1 AP2A1 CDC73 EHD1 HNRNPU INPP5K PFKL POLDIP3 POLR2A RFC5 RPA1 RPLP2 SF1 THOP1 TRA2B YWHAE

Column: mmc3.xlsx-RPE_biological_process-Unnamed_1343
Genes (17): ANXA11 BCKDHA CMBL CUL3 DBNL FASN FLRT3 HYDIN IQSEC1 NAE1 PLXNB2 RANBP2 SERPINA1 SERPINF1 SH3GLB1 SMC1A TPR

Column: mmc3.xlsx-RPE_biological_process-Unnamed_1344
Genes (17): CSTA DHX9 EIF2B1 FOLR1 GBA2 HLA-B LPCAT1 MAP2K4 MYOF NDUFS4 PDLIM5 POLR2A PPP2R5D PRPF31 RIDA SAE1 SOSTDC1

Column: mmc3.xlsx-RPE_biological_process-Unnamed_1345
Genes (17): DDAH1 DDR2 ERLIN1 GAP43 IQSEC1 PPP2R1A PRG4 PRKCB PSMB6 RBBP5 RPL37A SLC2A1 SRRT TCERG1 TPM2 VPS4A XRCC6

Column: mmc3.xlsx-RPE_biological_process-Unnamed_1346
Genes (17): ATP6AP2 ATP6V1H BEST1 CAMSAP3 CCN2 CNP CNTNAP1 DCLK1 DHRS3 HNRNPM MBD3 NPM1 NSFL1C PCBP1 PRDM16 RCC1L THY1

Column: mmc3.xlsx-RPE_biological_process-Unnamed_1347
Genes (17): CSNK1G2 DAGLB HMGA1 JUP LIG3 MYO1C PLP1 PSMD3 RCOR3 SF3B3 SH3BGRL3 SRRT TRA2B U2SURP UCHL1 UFC1 WDR33

Column: mmc3.xlsx-RPE_biological_process-Unnamed_1348
Genes (17): ATAD3A ATP6V0A1 CXADR DBNL FBN1 INPP5K NAPRT PCSK6 PI4KA PLP1 PPIH PTK7 PTPRF PTPRK SF3B4 SYNPO TRA2A

Column: mmc3.xlsx-RPE_biological_process-Unnamed_1349
Genes (17): ACP1 ACTN1 AP2B1 APP CNDP2 FABP5 KRAS NAXE NUDT16L1 P2RX4 PARK7 PCNA PPP2R5D PRODH RAB10 RANBP1 SERPINA1

Column: mmc3.xlsx-RPE_biological_process-Unnamed_1350
Genes (17): ADD1 AGRN GALM GFM1 GOLGA2 HK1 NR2C2 PMVK PTGES3 PTK7 RAB33A RAB6B RAD21 RAMAC SRSF7 TFRC ZNF207

Column: mmc3.xlsx-RPE_biological_process-Unnamed_1351
Genes (17): ADAR ALDH1A1 AP2B1 CA2 EIF2B1 HSPA2 MSN NUDT5 NUP54 PACSIN1 PARK7 PDHB PHC2 PRNP PTPMT1 RPL6 UBXN4

Column: mmc3.xlsx-RPE_biological_process-Unnamed_1352
Genes (16): CAMSAP3 GLRX3 HPRT1 LONP2 LSAMP MSI1 NR2C2 PAK1IP1 POR PPP1CA PRKCD RAB5A RAB5B SEMA3B TMED4 U2AF2

Column: mmc3.xlsx-RPE_biological_process-Unnamed_1353
Genes (17): AKR1B1 ATP6V1A CPSF2 DSP GPI MYLK NAT10 PPP3CB RBM26 RPL13 S100A9 SCARB2 SLC4A2 SRCIN1 SRRM1 SRSF10 TRA2B

Column: mmc3.xlsx-RPE_biological_process-Unnamed_1354
Genes (16): ALDH1L1 ANXA3 DBNL EIF4A2 FLG GLUL NDUFB6 NDUFB8 NRP2 NUP205 RDH5 SIN3A SPON2 TFAM TMED7 ZMYND8

Column: mmc3.xlsx-RPE_biological_process-Unnamed_1355
Genes (16): ANP32A CISD2 CKB DAAM1 EEF2 EPN1 FLNB GNAQ KDM3B KRT6A LAMC1 LHPP MGLL MYH10 PDK2 ZCCHC3

Column: mmc3.xlsx-RPE_biological_process-Unnamed_1356
Genes (16): ALDOA ALYREF BUB3 CAB39 CCNA2 CCT8 COL4A2 GPX1 HSD17B4 IDH3A MMP14 PACSIN1 PPP2R5D RHOBTB3 SMCHD1 VDAC1

Column: mmc3.xlsx-RPE_biological_process-Unnamed_1357
Genes (16): ALYREF CHCHD2 CUL1 DCTN2 DDX41 EMILIN1 GPD2 HTRA1 IGF2BP3 LONP1 NDUFS6 PPIB PRKAR2A RPL37A SCAF4 SEMA3B

Column: mmc3.xlsx-RPE_biological_process-Unnamed_1358
Genes (16): CLCN2 CPZ ERLIN1 ERO1A FASTKD4 FBN2 GMPPB NUDT21 PARK7 PCYOX1L PLRG1 PPM1A PTPRA SEC63 SRCIN1 ZDHHC5

Column: mmc3.xlsx-RPE_biological_process-Unnamed_1359
Genes (15): BGN CAST CERS1 CPT1A GCN1 GFM1 GGCT MATR3 NAP1L4 PALLD PDCD6IP PDPR SNX25 SRSF1 TARS2

Column: mmc3.xlsx-RPE_biological_process-Unnamed_1360
Genes (15): ACO1 APPL1 CRIP2 EGFR POR PSIP1 RPRD2 SETD3 SPCS3 STXBP2 TCIRG1 TMOD1 TOP1 UBXN6 YWHAZ

Column: mmc3.xlsx-RPE_biological_process-Unnamed_1361
Genes (15): ABHD14B ADNP AP2A2 DAB2IP DPYSL2 INPP5K MRAS MTOR NDUFA7 NONO PFKP PREP RAI14 RPL30 SRI

Column: mmc3.xlsx-RPE_biological_process-Unnamed_1362
Genes (15): ATP6V1B2 DDX39B EIF4H FOXK1 HCFC1 KPNB1 MACF1 PRDX2 PTPRD SERPINA1 SULF1 UBE2V2 UFL1 WDR1 ZMYND8

Column: mmc3.xlsx-RPE_biological_process-Unnamed_1363
Genes (15): ECI1 ELMO2 ERLIN2 GFRA2 GLDC GOLGA2 HNRNPH3 MAGT1 MYH11 PHGDH RBM10 RPL30 SART1 SDCBP SRSF10

Column: mmc3.xlsx-RPE_biological_process-Unnamed_1364
Genes (15): AMFR BCAS2 CCAR1 EPHB3 MPP2 MT-ND1 MYBBP1A NDUFB9 PGM5 PSMC5 SLC2A1 SRRM2 TFAM THBS1 UBR5

Column: mmc3.xlsx-RPE_biological_process-Unnamed_1365
Genes (15): ADAM10 ALDH1A3 ATP8A1 CAMSAP3 CTBP1 DDB1 DKC1 GFRA2 GLUD1 HDAC2 NUP93 PDK2 PIK3C2A SMC3 TMEM106B

Column: mmc3.xlsx-RPE_biological_process-Unnamed_1366
Genes (15): ALYREF CAPN1 CCAR2 DCTN1 HSD17B12 ILK ME1 PIP PLCD1 POLR2G PREB PTP4A3 SFRP5 VAPB YWHAQ

Column: mmc3.xlsx-RPE_biological_process-Unnamed_1367
Genes (15): ADSS1 CSTB DBNL DDX23 GSTO1 HDAC2 LRPAP1 LRPPRC MAT2A MT-ND4 PAFAH1B1 PRPF6 RFC1 SPTBN2 SSRP1

Column: mmc3.xlsx-RPE_biological_process-Unnamed_1368
Genes (15): AASDHPPT ANP32A ARL3 ATP5PB CAPN1 CFL1 CYP2U1 DBN1 DDX41 DEK ILF2 KRT2 PDS5A TIMP3 TP53BP1

Column: mmc3.xlsx-RPE_biological_process-Unnamed_1369
Genes (15): AZGP1 CPSF6 CRYAB CTR9 ERMN FSCN1 INSR LYZ MACROH2A1 MTA1 MTA2 RPL37A RPL4 SLK TAGLN

Column: mmc3.xlsx-RPE_biological_process-Unnamed_1370
Genes (15): AKAP8L AP2M1 CD9 DCLK2 EIF4G2 FADS3 KRT19 LIPG NSFL1C RBM14 RBM15 SHMT2 SNX25 SPTBN2 TMPO

Column: mmc3.xlsx-RPE_biological_process-Unnamed_1371
Genes (15): ALG12 BAX CD151 CD47 CFL1 CSPG4 DNASE1L1 EI24 ERBIN HINT1 KRT18 PEBP1 PTK7 RNH1 SMARCC2

Column: mmc3.xlsx-RPE_biological_process-Unnamed_1372
Genes (15): ACAD9 ADSS2 CRYAB DLAT EXOSC8 FLNA HSP90AA1 LMNB1 PARK7 PTK2B PUF60 RHOF RPL30 THOP1 WDR24

Column: mmc3.xlsx-RPE_biological_process-Unnamed_1373
Genes (14): COL11A1 FASN GUK1 IGF1R MBP NDUFC2 NUP133 PKP4 SERPINH1 SF3B1 SLC4A2 UBE2V2 USP39 ZFPL1

Column: mmc3.xlsx-RPE_biological_process-Unnamed_1374
Genes (15): ACAD8 AFDN CELF1 GFRA2 GOT1 HNRNPD MFGE8 NCSTN PAFAH1B2 PARP1 SOSTDC1 SRSF10 TM9SF4 TTC7B UBE2K

Column: mmc3.xlsx-RPE_biological_process-Unnamed_1375
Genes (15): CAPN2 DHX15 EPS8L2 HSD17B4 IQGAP1 LMBRD1 NXF1 PRKCB PRKDC PSMA6 QDPR TGFB2 TMEM123 UBR5 XRCC5

Column: mmc3.xlsx-RPE_biological_process-Unnamed_1376
Genes (15): ALYREF CAMK2A CELF1 CTBS CYRIB FIP1L1 FRZB GPS1 MAN2A1 NENF NPC1 PCBP1 PFAS PGAM5 SLC25A4

Column: mmc3.xlsx-RPE_biological_process-Unnamed_1377
Genes (15): ARHGDIA BAG2 CDK5RAP3 CST3 FARSB HDAC2 KHDRBS1 NME1 NUP35 RFC4 SF3B3 SLC30A1 SORCS2 VPS13C ZC3H11A

Column: mmc3.xlsx-RPE_biological_process-Unnamed_1378
Genes (15): CAPN1 CDK5RAP3 CHERP DAAM2 DYNLL1 EIF4A3 FUBP1 HDHD5 HSPB8 IPO5 IWS1 MACROH2A1 NUCKS1 PDS5B UQCRFS1

Column: mmc3.xlsx-RPE_biological_process-Unnamed_1379
Genes (14): ACADM CBX8 CD46 CRYAB CSRP1 DSG2 FNDC3A MTX3 POGLUT1 PPM1B PTGFRN RAB33B SARNP ZCCHC8

Column: mmc3.xlsx-RPE_biological_process-Unnamed_1380
Genes (15): ABCC1 CDC73 EIF4G2 FKBP9 IGFBP7 ISYNA1 NCEH1 NIPBL NRF1 PFKL PLRG1 PPIH PSMA7 THOC1 TSFM

Column: mmc3.xlsx-RPE_biological_process-Unnamed_1381
Genes (15): AGPAT4 CCT3 CHERP DAG1 FBN2 GDPD5 GPD1L NUDT16L1 PGAM1 PICALM RNH1 SAE1 SEH1L TPR USP14

Column: mmc3.xlsx-RPE_biological_process-Unnamed_1382
Genes (15): AARS1 ABI2 BCAM CAND1 DDX3X NIBAN1 PAK2 PGM1 PLOD2 PLXNA1 PLXNB3 PSMF1 RAMAC SRP19 TPD52L1

Column: mmc3.xlsx-RPE_biological_process-Unnamed_1383
Genes (15): ALDH5A1 AP1G1 DAG1 FKBP1A GNAS NUBP1 NUDT4 PALLD PDHB PSMB6 PUF60 SLMAP SUDS3 UTRN VAC14

Column: mmc3.xlsx-RPE_biological_process-Unnamed_1384
Genes (15): ATP1A3 DHX9 HNRNPU HTATSF1 HYDIN KDM1A LZTFL1 PDGFRB PRDM16 SERPINH1 SMARCA1 SNX25 TOLLIP U2AF2 UBA1

Column: mmc3.xlsx-RPE_biological_process-Unnamed_1385
Genes (15): CACYBP CELF2 CELSR2 CRAT ERBIN FOLR1 HACD3 JAM2 MAD2L1 PAFAH1B2 PAFAH1B3 PLPP3 RANBP2 RPL13 UGP2

Column: mmc3.xlsx-RPE_biological_process-Unnamed_1386
Genes (15): ANXA5 ATP1B1 CAV1 CELF1 CLU CTSV DHCR24 FAF2 GAP43 GLUL NCAM2 SF3B4 SPCS3 SUDS3 TRAPPC8

Column: mmc3.xlsx-RPE_biological_process-Unnamed_1387
Genes (15): ABCE1 CDC5L CNP EEF2 LPCAT1 LSM14A NUP153 PGAM5 PRPF3 RBM25 S100A11 SNU13 SRR TIPRL WDR1

Column: mmc3.xlsx-RPE_biological_process-Unnamed_1388
Genes (15): CAMK2D CDK5RAP3 CNTN1 DDAH1 DDR2 EDIL3 ENTPD8 GPD2 JUP LTBP2 OTUB1 POGLUT3 RHOB RPL30 SUN1

Column: mmc3.xlsx-RPE_biological_process-Unnamed_1389
Genes (15): ACSL4 ATP6V1C2 CAND1 CCN2 CTSV CYRIB EXOSC4 FBLN2 GMPPB HSP90AB1 LIN7A NDUFS4 SYNPO THY1 TMED2

Column: mmc3.xlsx-RPE_biological_process-Unnamed_1390
Genes (14): ACTN1 CSTF3 DAG1 DNM1L DPP7 NDUFS2 PLCD1 RNF170 RPL7 SCPEP1 TCERG1 TRIOBP UCHL1 VPS54

Column: mmc3.xlsx-RPE_biological_process-Unnamed_1391
Genes (15): ACO1 AHCYL2 ATOX1 DPM1 ELOB ERMP1 HTATSF1 KRT8 MAP1B OLA1 RALB RRP12 TFIP11 UFC1 ZNF207

Column: mmc3.xlsx-RPE_biological_process-Unnamed_1392
Genes (15): APP CELF2 COTL1 DPYSL2 F11R GANAB HEPH HSPA2 KIF2A LNPK NPM1 NUP98 PMPCA RPL18 TWF1

Column: mmc3.xlsx-RPE_biological_process-Unnamed_1393
Genes (15): CA2 CAPN1 DAGLB ELAVL1 GYG1 HCFC1 HDGF HNRNPA0 HNRNPC MLYCD NUP37 PRKCD RAB5A SARDH SUDS3

Column: mmc3.xlsx-RPE_biological_process-Unnamed_1394
Genes (15): ASH2L CMPK1 CPM MAN2B2 NUMB NUP153 PPP3CB PTPRK RABL3 SART1 SLC12A2 SPTBN2 TAPT1 TRA2A UBE2N

Column: mmc3.xlsx-RPE_biological_process-Unnamed_1395
Genes (15): ATP6V1A CFL1 FABP5 GNAO1 GTF3C5 LONP2 OTUB1 PMVK PSMC5 PTPN11 SAR1B SCD5 SIN3A SRP54 TWF1

Column: mmc3.xlsx-RPE_biological_process-Unnamed_1396
Genes (15): ADAR AKR1B1 CISD2 CKAP5 COL1A2 DAAM1 GTF3C4 HNRNPA1 ITGA7 LIMS1 MDK NUP93 RBM42 RNASEK USP9X

Column: mmc3.xlsx-RPE_biological_process-Unnamed_1397
Genes (15): ACSS1 ALDOA CCAR2 CCNA2 EXOSC2 HNRNPC INPP5A LSM14A MARK2 NUP205 PAFAH1B2 RAB2A RAD21 SRSF5 SUMF2

Column: mmc3.xlsx-RPE_biological_process-Unnamed_1398
Genes (15): ADK CHCHD2 DDX23 GULP1 IQGAP2 ISCA2 POLR1C PRDX1 PRDX6 RPL18 S100A13 SNRNP200 STRA6 TOR1AIP1 WDFY2

Column: mmc3.xlsx-RPE_biological_process-Unnamed_1399
Genes (15): ASS1 CFL2 CNTN1 CYC1 ERO1A GGCT KRT2 MAP2K2 MYO7A NCCRP1 NXF1 S100A6 SCAF4 SRSF5 VEZF1

Column: mmc3.xlsx-RPE_biological_process-Unnamed_1400
Genes (15): CAST CYB5R2 EGFR FKBP10 HPRT1 MAPK3 NUP37 NUP43 PRPF40A PRPS1 PTPRM RBM15B RPL4 S100A7 ZDHHC5

Column: mmc3.xlsx-RPE_biological_process-Unnamed_1401
Genes (15): ABCA7 CCT6A CPNE1 DNM1L JAM3 NUP88 PDPR PPCS PRKCSH RBM14 S100A9 SMPD4 SNRPD2 YWHAZ ZC3H11A

Column: mmc3.xlsx-RPE_biological_process-Unnamed_1402
Genes (15): ADNP CCT2 CHERP CNN2 CSPG4 EML2 GLS GTF2I ITGA6 KPNB1 NONO PYCR2 S100A10 SPTAN1 TWF1

Column: mmc3.xlsx-RPE_biological_process-Unnamed_1403
Genes (15): ACAD9 ATP6V1B2 CAPZA1 DDX39B GYS1 HNRNPC PCDH7 PPM1G PRPF8 SCRN2 SHANK2 SNX27 TPRN TSC22D4 YWHAB

Column: mmc3.xlsx-RPE_biological_process-Unnamed_1404
Genes (15): AMFR CAND1 CREB1 CSTF2 DTNA ERLIN2 FUBP3 MYH11 NUDT21 NUMB PLD1 PTPRM SYP TIAL1 USP39

Column: mmc3.xlsx-RPE_biological_process-Unnamed_1405
Genes (15): CTBP1 GPRC5B HNRNPD HSD17B14 LAMB2 MYH14 PGM5 PLIN2 PLXNB3 RPL26 SERINC1 SF3A3 SF3B2 SRSF5 UFL1

Column: mmc3.xlsx-RPE_biological_process-Unnamed_1406
Genes (15): AK1 AP1M1 BRD4 C2CD5 CDK11B CRK EMG1 GLUD1 MCCC2 PEX11B PIP PRKDC RBM15B RPS8 SHMT1

Column: mmc3.xlsx-RPE_biological_process-Unnamed_1407
Genes (15): ADPRS ARPP19 DDX42 GCN1 HSD17B12 IDH1 NUP153 NUP62 PDXK PFAS PPA2 PPP1R12C SUPT6H TMEM106B WNT2B

Column: mmc3.xlsx-RPE_biological_process-Unnamed_1408
Genes (15): ATP1A3 ATP2B3 FARP1 ILK KHDRBS1 ME1 MOCS1 NUP88 PRMT5 PSPC1 RPL27 SSRP1 STRAP TUBA1A VMA12

Column: mmc3.xlsx-RPE_biological_process-Unnamed_1409
Genes (15): ABCA2 AZGP1 DCPS DDX17 GSTO1 GTF2I MTA2 NDUFS1 PDS5B PPA1 PRKCSH SLC25A23 STIM1 UGDH USO1

Column: mmc3.xlsx-RPE_biological_process-Unnamed_1410
Genes (15): ANGPTL4 AP1S2 AP2M1 CTNNB1 DCAF1 EI24 LSM4 MTHFD1L PAFAH1B1 PGK1 PKM SIAE SLK TSFM VEZF1

Column: mmc3.xlsx-RPE_biological_process-Unnamed_1411
Genes (15): AGPAT4 ATP6AP1 BAX DEK FARSA GDI1 GLO1 H1-0 LIMS1 MYL9 NDUFS3 POLR2E PRDX2 SEC22B SUPT5H

Column: mmc3.xlsx-RPE_biological_process-Unnamed_1412
Genes (15): ALDH16A1 CAPG EMG1 ERMN KRT16 NPEPPS PAK2 PDCD4 PTMA RAB18 RBM15 RPL26 SEMA4B SLC25A10 YARS1

Column: mmc3.xlsx-RPE_biological_process-Unnamed_1413
Genes (15): AKAP8L ALDH5A1 CDH3 CDK11B CPSF7 CYP1B1 DDB1 DNASE1L1 GPM6A HDAC1 NUP62 PPT1 RAVER1 RPL18 TALDO1

Column: mmc3.xlsx-RPE_biological_process-Unnamed_1414
Genes (15): CCT5 CD151 FLNA GPC1 LIN7A PFKM PITPNB POLR2G PPP1R9B RPL27 SCAI SMARCA4 SUGP2 TOLLIP WDR24

Column: mmc3.xlsx-RPE_biological_process-Unnamed_1415
Genes (15): AGL ALDH3A2 ANK3 COL11A1 CRAT EHD1 GFAP IMPDH2 LTBP3 NUP37 PTK2B SARS2 SRC TOP2B TUBB4A

Column: mmc3.xlsx-RPE_biological_process-Unnamed_1416
Genes (15): ABCD3 ACTL6A CLTC CLU CRMP1 DNM1L LSM4 MBP MYRIP NCSTN NID1 PEF1 RPL21 SLC2A13 SNRNP70

Column: mmc3.xlsx-RPE_biological_process-Unnamed_1417
Genes (14): ANXA2 DNAJC3 DSC2 GSPT1 HAAO NSDHL PRPF3 SLC16A8 SRSF3 SUPT5H TM9SF4 TMED10 TWF1 YWHAE

Column: mmc3.xlsx-RPE_biological_process-Unnamed_1418
Genes (15): ADO CAPN2 CUL3 GBP1 GPX4 HMGA1 NCAM1 NUP62 PDS5A POGLUT3 POLR2E RPLP2 SRP54 TMEM123 VPS26B

Column: mmc3.xlsx-RPE_biological_process-Unnamed_1419
Genes (15): CAMK2A CGNL1 CSTA ETFB EXOSC4 FARP1 GOT1 INSR LAMA2 NUP35 P3H3 POLR2A SMC1A SRSF4 SRSF5

Column: mmc3.xlsx-RPE_biological_process-Unnamed_1420
Genes (15): CRKL CST3 CSTF3 DCLK2 IQSEC1 IWS1 PPP1R9B PRPF31 PSMA7 RBBP5 RBM15B RPL6 SLC25A4 SMPDL3B SNRNP70

Column: mmc3.xlsx-RPE_biological_process-Unnamed_1421
Genes (15): AHCYL2 AK5 CLTC CNTNAP1 DAAM2 GNPDA2 H6PD NFS1 PDLIM5 PGAM1 PPP2R1A STRA6 TJP1 TMED4 TWF2

Column: mmc3.xlsx-RPE_biological_process-Unnamed_1422
Genes (14): ABR COX4I1 DNAJC3 HNRNPM HSPB8 NDRG1 NUP98 OGDHL PGM1 POGLUT1 PSMD3 SH3GLB1 SRRT THRAP3

Column: mmc3.xlsx-RPE_biological_process-Unnamed_1423
Genes (15): ABCC1 ATP6V0A1 DHRS3 GNAS HINT1 HNRNPA0 HNRNPA2B1 NCAM1 NUP88 POLR2E PPM1B PPP1R9A PRPF4 RNPEP WDR33

Column: mmc3.xlsx-RPE_biological_process-Unnamed_1424
Genes (15): ANKFY1 CAD CYP1B1 DLG3 FN1 IGFBP7 MAT2B NIPBL PLP1 PLPP3 POLR2A RAC3 SEH1L TBL1XR1 UBE2N

Column: mmc3.xlsx-RPE_biological_process-Unnamed_1425
Genes (15): DDX3X DHCR24 DHX30 FASN FBN1 GPD1L HMGCL PCSK6 PIP4K2C PPP1R9B RAB10 SCD5 SEC22B SRRT STT3B

Column: mmc3.xlsx-RPE_biological_process-Unnamed_1426
Genes (15): ABI2 ADD1 AP2B1 CDC5L CLTC CNDP2 FKBP1A GJA1 GPAA1 HNRNPR PTGES3 RPL26 SOSTDC1 TMED7 USP9X

Column: mmc3.xlsx-RPE_biological_process-Unnamed_1427
Genes (15): ACSS1 ADH5 ALG9 EPHB2 EPN1 HSP90AB1 KDM1A NR2C2 NUBP1 SLC16A3 SRP9 SRSF7 TMEM175 WARS1 ZMYM2

Column: mmc3.xlsx-RPE_biological_process-Unnamed_1428
Genes (15): AGK BDH2 DDX42 DPP7 HNRNPU JAM2 NHERF2 NUP54 PACSIN1 PCSK6 PTPMT1 RING1 SH3GLB1 SNRNP200 STX8

Column: mmc3.xlsx-RPE_biological_process-Unnamed_1429
Genes (14): AGPAT2 AP2B1 APEH CYC1 DHCR7 GNB2 HSPG2 NCAM2 POLR2A PPP1CA RANBP2 RFC5 RPL27 SEMA3B

Column: mmc3.xlsx-RPE_biological_process-Unnamed_1430
Genes (15): COL5A1 DCTN2 FKBP10 GTF3C1 LPCAT1 MAD2L1 NCBP1 NR2C2 PRKCB RCC1L SCARB2 SERPINB6 SLC35E1 SNU13 SRRM1

Column: mmc3.xlsx-RPE_biological_process-Unnamed_1431
Genes (15): ABCE1 ANXA3 ARFGEF2 CEBPB CPNE1 DDAH1 EIF4A2 FDPS HNRNPDL MRTO4 NUP62 PLXNB2 SRCIN1 SRRT SUN1

Column: mmc3.xlsx-RPE_biological_process-Unnamed_1432
Genes (14): CMBL DNAJC3 FBLN2 FDFT1 GLS HNRNPH1 KDM3B PADI2 PCBP1 RBM26 SLC12A7 STMN1 SURF4 THY1

Column: mmc3.xlsx-RPE_biological_process-Unnamed_1433
Genes (14): ASS1 BRD3 CPSF1 DDAH2 GRPEL1 GYS1 NDUFS4 PDCD6IP PLP1 PTBP1 RER1 SMCHD1 TRIOBP UCHL1

Column: mmc3.xlsx-RPE_biological_process-Unnamed_1434
Genes (13): ALCAM CUL1 CXADR FUBP3 IGF2R MBD3 MGLL POGLUT2 SLC37A4 SNX12 SPTAN1 TCERG1 TFIP11

Column: mmc3.xlsx-RPE_biological_process-Unnamed_1435
Genes (13): ABCB6 APP CAVIN1 CNPY3 HNRNPK INPP5K KIF2A NPM1 PPM1A PTGES3 SF3B2 STIM1 YWHAG

Column: mmc3.xlsx-RPE_biological_process-Unnamed_1436
Genes (13): BGN DAGLB DCTD DHX16 ELAVL1 NR2C2 RAB18 RAB33B RAB6B SERPINA1 SHMT1 VDAC1 YWHAB

Column: mmc3.xlsx-RPE_biological_process-Unnamed_1437
Genes (13): ANXA7 ASPSCR1 CA2 CYP1B1 GOLGA2 HNRNPDL PRKAR2A PSAT1 SETD3 SFPQ SUPT6H TAPT1 TRA2A

Column: mmc3.xlsx-RPE_biological_process-Unnamed_1438
Genes (13): ADPRS ANXA1 AP2A2 CLCN2 FABP5 GFPT1 LONP2 NUDT16L1 PPP1R9B PRMT5 RBM26 SAR1B SLC2A1

Column: mmc3.xlsx-RPE_biological_process-Unnamed_1439
Genes (13): AKR1B1 CAMSAP3 COL1A2 CPT1A CTNND2 EHD1 EXOSC10 MDK PAWR RAD23B SPON2 STXBP1 UGDH

Column: mmc3.xlsx-RPE_biological_process-Unnamed_1440
Genes (13): CLTC FOXK1 MARK2 NDUFA5 NIBAN2 NUP205 PKM RAD21 SRM TBL2 TCIRG1 TMCC2 ZCCHC3

Column: mmc3.xlsx-RPE_biological_process-Unnamed_1441
Genes (12): ALDH1A1 FARSA GMFB GNAQ GULP1 PGK1 RBM10 RPTOR SERPINB6 SRI VAPB XRN2

Column: mmc3.xlsx-RPE_biological_process-Unnamed_1442
Genes (13): CCT8 DBNL EIF4H EPHB3 HDAC1 HPRT1 MYO7A NMNAT1 NPEPPS SH3GLB1 SRCIN1 U2AF2 ZC3HC1

Column: mmc3.xlsx-RPE_biological_process-Unnamed_1443
Genes (13): ALDH1A3 CERS1 CPSF2 GLUL HNRNPH3 HYOU1 NSFL1C PRPF40A SCAF4 SF1 SRC TALDO1 WTAP

Column: mmc3.xlsx-RPE_biological_process-Unnamed_1444
Genes (12): CCAR1 EEF2 IMPDH2 NDUFB8 PEF1 PTK7 PTP4A3 SMPD4 SNX12 TCOF1 WDR5 ZDHHC5

Column: mmc3.xlsx-RPE_biological_process-Unnamed_1445
Genes (12): ADSS1 CKB CRMP1 EDC4 ITGA6 MMP14 PARK7 PCSK6 PDPR PIK3C2A RRBP1 SRSF3

Column: mmc3.xlsx-RPE_biological_process-Unnamed_1446
Genes (12): ACOT7 AP2A1 AP2B1 APPL1 CYP2U1 IDH3A NDUFA6 PODN SFRP5 SLC16A8 SRSF4 TPRN

Column: mmc3.xlsx-RPE_biological_process-Unnamed_1447
Genes (12): CALML4 CKAP4 CREB1 FMNL2 KRT17 MTA1 NAE1 PPIB PRPF6 RCC1 SLC25A22 SPON2
